Gene lists read by software from the paper's tables and supplementary files (Rummagene). Names were converted to human gene symbols, whatever the organism studied; row order is not kept.

Genes (16): ABI1, PSMD12, IKZF3, SREBF1, TBX2, FNBP4, HTT, TEKT4, IDUA, DYSF, ARHGAP23, CLEC1A, GNB3, RNF4, MIEF2, ACACA
Column: v1.xml-Table_2-Symbol

Paper: PMC6261799
